Paper: PMC9299813
Source: Rummagene, which extracts columns of genes from supplementary tables. Genes are given as human symbols even where the study used another organism, and not in the table's order.

Column: LIV-42-696.nxml--Gene_symbol
Caption: identified, 30 of which were upregulated and 180 that were downregulated (Table S1). Table **4**  The top 10 upregulated and downregulated differentially expressed proteins, as identified using iTRAQ technologyCNBD2NGEFLGSNGANCPLAURARMCX3IDH2PITPNM1SLC2A1AZIN2APOA1PGCLCN2SDF4APOHATP6AP1CFIAPOA2SERPINF1HPR
Genes (20): APOA1 APOA2 APOH ARMCX3 ATP6AP1 AZIN2 CFI CNBD2 GANC HPR IDH2 LCN2 LGSN NGEF PGC PITPNM1 PLAUR SDF4 SERPINF1 SLC2A1

Column: LIV-42-696-s003.docx-0-Gene_symbol
Caption: A flow chart is displayed in Figure**S1**  Table S1  Click here for additional data file
Genes (10): AZGP1 BMP2 CTSD CTSF GPC3 IDH2 LCN2 NOTCH1 PLAUR RPS3A
